Paper: PMC7667858
Gene lists read by software from the paper's tables and supplementary files (Rummagene). Names were converted to human gene symbols, whatever the organism studied; row order is not kept.

Column: 12864_2020_7206_MOESM3_ESM.xlsx-Table_S5-Table_S5_Dataset_of_targets_related_to_2-cell_embryo_competence_of_10vs16_months_contrast_for_IPA
Caption: ± 0.015 was extracted from five straws for each age group (Supplementary Material, Table **S1**)  Additional file 3: Table S1. Total RNA extracted from bovine spermatozoa. Table S2. Differentially expressed miRNA in the two contrasts. Table S3. Dataset of targets expressed in 2-cell embryo of 10vs16 months contrast for IPA. Table S4. Dataset of targets expressed in 2-cell embryo of 12vs16 months contrast for IPA. Table S5. Dataset of targets related to 2-cell embryo competence of 10vs16 months contrast for IPA. Table S6. Dataset of targets related to 2-cell embryo competence of 12vs16 months contrast for IPA. Table S7. Dataset of targets expressed in blastocyst of 10vs16 months contrast for IPA. Table S8. Dataset of targets expressed in blastocyst of 12vs16 months contrast for IPA
Genes (424): TLE3 PLCL2 LPIN2 RNF145 IARS1 ACTR8 MXD1 SPIN1 NAB1 ATM ANKLE2 ACAD8 MACO1 ZYG11B DPY30 MED23 CYFIP1 UBA6 CCNJ HRH1 PIP4K2A CIRBP NBEAL1 PRIM1 SLC9A9 SLC71A1 MAL2 STOM LIG4 SGCB SLC35A2 NENF ANP32E GFM1 ATP6V1D NFATC3 GMEB1 TMEM169 CTBS ENAH TSPAN14 NGDN PPP1R15B ZDHHC13 SEC31B MKNK1 MON2 H1-0 SLC1A4 PTP4A1 DCAF12 MXI1 LYPLA1 ERN1 RAB40B DCAF5 EEF2K GRB2 SPAG16 ZNF638 RBL2 ZRANB1 THAP6 CEP43 LRP11 MITF ZBTB9 SSR1 CTDSPL2 LGMN HMGCR WTIP KDM4C PTPRM KIF2A WDR11 HNRNPAB MAP2 TMEM184B NUDT4 KCTD15 KCTD9 G3BP1 TUBGCP4 MRE11 UBC JMJD1C GALNT13 SIPA1 UBE2W NEDD4 PLSCR1 KNL1 GPAM SENP7 CEP78 COL24A1 RRAGD IMPACT NUP88 PDPK1 ITGA4 RBMS3 SF3B3 NRXN1 CABLES2 RCBTB2 MED17 APAF1 ZNF793 SAP30BP SART1 UBR2 NUP155 TERF2IP POLR3B PBK STAG1 NAA40 FAM89A LRRC59 VPS26A NID1 UBLCP1 DHX40 NUBPL CBX1 MED28 ZDHHC21 KDM2A ADAM17 AIDA FNBP1L CEP120 DAB2 IGF2BP2 SLIT3 GABPA MAP3K7 ACSL6 CDK4 CLK3 CDV3 GNA14 PAFAH1B1 PIKFYVE SMAD4 DYNC1LI1 MEF2C MAFG ETV5 SPTLC2 SINHCAF TRIM36 ZNF566 LPCAT2 BAG1 RNF130 JAK2 TBC1D19 ANK3 TRDMT1 NRG1 BTF3L4 SPAG9 RSPO2 OSGEPL1 RBM46 AMIGO1 ARHGEF5 SHOX2 NAMPT UBA5 AGO2 INPP5F PCMTD2 PRKRIP1 RANBP2 SEPTIN11 STN1 SCP2 NRIP3 GPN2 GCN1 FKBP3 ZNF326 SNX1 LNPK NCOA4 RPE PCMT1 ERLIN2 GPAT4 EDEM3 TMEM59 MTMR7 CTNNB1 PRPS2 PRMT3 ACSS3 UPF3A AGMAT ARFIP1 TBC1D15 WAC KPNA3 CGN ASCC1 FERMT1 CLASP2 LIX1 RAB35 UHMK1 LMOD3 SNAP25 CALU AKAP12 KDM3A SFT2D2 ELP2 TM2D1 TTC4 RPGRIP1L SNX13 KIF3C SEC13 DAP CYP4V2 ERLEC1 NAA30 CDCA8 NOL7 RBM12B BTG1 NIPA1 AMPD3 PAICS SIPA1L2 EIF2AK3 RFX5 COG3 GABRA4 GRHPR MYO1B STRN NIBAN1 SLC41A2 APLF PURA GRPEL2 GOLIM4 PPP4R2 DEPDC1 SEC23A MED13 FMR1 RTL6 GAD1 GLCE MSL1 RBM17 DNAJC16 GJC1 FSTL1 ITCH NUP214 OXCT1 GLS2 PWWP2A UTP15 SNRNP40 DCTN5 NUP37 FYRD1 CAND1 TSC1 NUMBL APPBP2 ZNF281 CBX5 IFT81 ZBTB44 MIPOL1 THBS4 STON1 LRRC8B XPO1 HMGXB3 SH3BGRL2 DIP2B PLXDC1 ROCK1 RBM22 ASH1L ITPR1 APC FBXO8 CDK13 RALY BPNT2 DHTKD1 CDK1 GK HOOK3 PTMA ABHD5 RCN2 TBL1X DNAJC25 UBR3 NUDT12 GNAI3 WWC2 SNRK PARG GOPC USP34 JMY SCAMP1 ATP6V1G2 RAB3IP PIK3CA MTMR3 ACSL3 PTS ZBTB33 SORL1 PDS5A NETO1 DOCK3 C7orf57 AP1S3 ESF1 CDC7 SRFBP1 TMPO PPTC7 CBFB KDELR1 THBS1 STC1 ERICH5 VPS33A IFT70A CREBZF TTC9C RAB8B KDM2B SIRT1 GK5 TEX261 RIF1 OTUD3 LYSMD3 RAB14 PAWR UTP6 SALL4 DHX36 SHOC2 NET1 TSN MYNN ZFYVE16 POLR1G CD47 FPGT HNRNPU AQR CCDC127 UBAP1 RICTOR PHYH MTHFD1 PM20D1 KIAA0586 QPCT SRPK1 UBE2G1 XIRP1 SLC39A14 RBM4B CLIC4 KREMEN1 XIAP HAUS4 MAP7 JAZF1 TAMALIN RIPK4 ALDH1A2 MYSM1 RASL10B PEX7 LARS1 RAB18 AGTPBP1 ACADL EIF3C PYROXD1 PNPT1 MARCKSL1 CPEB4 NUMA1 GDE1 GNG2 FAR1 RALB NDFIP2 GBA2 KIN TACC1 B4GALT5 UBE2D1 PRUNE2 PPIP5K2 DCTN6 MAPK14 SLC6A4 SIX3 UBR1 GAPVD1 RTTN AEBP2

Column: 12864_2020_7206_MOESM3_ESM.xlsx-Table_S6-Table_S6_Dataset_of_targets_related_to_2-cell_embryo_competence_of_12vs16_months_contrast_for_IPA
Genes (331): CYTH1 PCGF3 AGTPBP1 FNBP1L ARMC7 TBC1D14 PDXDC1 ACADSB NFATC3 MON2 GMEB1 ANGEL2 PAN2 PAICS SS18L1 TMEM87B RFK CBFB CNNM3 PRPS2 CENPI SLC31A2 GXYLT1 COL24A1 PWWP2A HOXB4 BTF3L4 ELL2 RABGAP1 SCAMP3 TMEM201 RAB35 ZKSCAN2 TBC1D19 MKNK1 MAP1LC3B GINS1 TUB RALGAPA1 PDPK1 SHOX2 LRIG1 ZDHHC17 UBR4 SLC24A1 ELOVL5 AKT3 SIPA1L2 HMGCR NXNL2 PSAT1 SLIT3 PPTC7 PSMC1 SEC31B GAPVD1 CREBZF UBR2 PPP1R11 NID1 PARP11 TM9SF2 ETFA NUMBL ADD1 RAP2A KLHL7 PAWR SF3B1 NPTN TMEM106C JMY HEXA ITPR1 RGL1 PIP4K2A DHX37 KIF4A DNAJC16 ERP44 VGLL4 IL2RA MED28 CALM1 ZDHHC13 ITCH AQR KIF3C LRBA STRN MAPKAP1 PPIP5K2 PLCL2 UHMK1 SFT2D2 ZBTB33 PYROXD1 VPS26A TEX261 AURKB VPS33A SH3BP5 FLCN PURA TUBGCP4 SIPA1 GPCPD1 SPAG9 FPGT WDTC1 KDM2A DDX17 ESRRG PPFIBP2 TMEM100 RTL6 ME1 VCL CIRBP RNF2 CCDC43 CDK12 EFEMP1 CALU BIN3 CAPZB ELP3 PRDM5 NCAPG PLXDC1 ZNF329 ANKRD13B FSTL1 UBR5 NUP214 ZNF638 RSRC2 DHX40 CDC23 ZNF449 CCDC127 CBX5 ZNF398 ASCC1 APC UGCG RUFY1 SALL4 DCTN5 INPP5F WTIP MAP7 AEBP2 MSH2 NAA30 ATAD1 SIAH1 NOL7 BNC2 SMURF1 LMAN2 ASAH1 KIN GPAM IMPACT ZRANB1 KIF2A UBR3 MIPOL1 MAL2 NRXN1 SPTY2D1 RAB8B TTC4 ZNF281 RTN1 SMAD4 SF3B3 TJAP1 ENAH NEB MYNN GLS2 PTPRM DNMBP CEP120 SND1 ANKRD40 MAP2 MTHFD1 BSCL2 ERAL1 MED13 NDFIP2 CABLES2 PIK3CA UTP6 TRIB1 SQSTM1 ERLIN2 SCAF1 DCTN6 THRAP3 UBE2W ASH1L CCDC137 SMARCC2 LONP2 PDE9A MRE11 TSC1 MECOM SHOC2 OGDHL CCDC92 CSE1L ZNF436 JAG1 AKAP12 ADK SSR1 VPS45 DIP2B TM2D1 STIL RICTOR DBT NDOR1 KCTD15 CD40 GNAI3 SGCB PRUNE2 UBE4A CPEB4 MRPL46 QSOX1 RBX1 SLC9A9 KREMEN1 TACC1 TBL1X MAPK14 CDKN2B HMGXB3 SINHCAF DCAF5 ESF1 ETS1 SYAP1 COX7C KPNA3 THBS1 PIKFYVE CLN6 BET1L MAP3K7 CEP43 ALDH3A2 GRHPR NAA40 RAB40B PAQR7 NETO1 LSM12 SP1 XIRP1 RPAP2 KDELR1 SYF2 TASP1 MAFG AP1S3 SLC6A4 CDK4 SRRM1 ZBTB9 SPTLC2 FOXK2 YWHAZ OTUD3 ARHGEF4 GK5 CLASP2 UBE2G1 ENC1 ATXN7L2 TMEM184B BPNT2 SLC18A2 STN1 SKP1 DEPDC1 DAP LPIN2 LGR4 B4GALT1 ZNF217 HOOK3 MTMR3 HNRNPA2B1 CCNJ CD276 SNAP25 SIRT5 JAZF1 EIF5A2 ELP2 TMEM97 PCMTD2 IQGAP2 SNX1 PLAC9 FOXO1 REEP5 FKBP4 HNRNPU FAM89A BAG1 TNFSF9 RRM1 CYFIP1 MYD88 CD47 TKTL1 WAC MEF2C FOSL2 PUF60 NR0B1 FYRD1

Column: 12864_2020_7206_MOESM3_ESM.xlsx-Table_S7-Table_S7_Dataset_of_targets_expressed_in_blastocyst_of_10vs16_months_contrast_for_IPA
Genes (47): SRXN1 RPS26 RGS2 CYC1 TXN2 NDUFV1 ERRFI1 NPAS4 HECA JPT1 SDHC UQCRC1 STRBP ACTC1 RPL18 COX6A1 SLC6A1 PSMD7 RPL14 ATP6V0A4 ATP6V1F COX6B1 SEMA4A RPL9 DNAJC11 PITPNB RPL21 ATP6V1D SDHB OSTF1 MCM5 CSRP2 SCD NDUFA3 CNN1 EGR1 COX4I1 NDUFS1 PGD RPL7A SDHA GRIA1 ATP5MF FOS CHRNA1 HSPA4 RPS2

Column: 12864_2020_7206_MOESM3_ESM.xlsx-Table_S8-Table_S8_Dataset_of_targets_expressed_in_blastocyst_of_12vs16_months_contrast_for_IPA
Genes (37): PSMD8 COQ7 TIMM50 RPSA MRPL13 MYC RAB10 NDUFA5 IYD PRC1 COX7A2L NET1 ATP5PD TCIRG1 ATIC PSMB7 CCNA2 RRM2 CENPF STX12 RPL13A ATP6V0D2 UQCRB RRM1 VAV3 RPL21 NDUFS1 PYCR1 UQCRC1 NDUFB9 SDHA MYL4 PHGDH MCM3 SDHC AVIL RPL4
